Paper: PMC11022481
Gene lists read by software from the paper's tables and supplementary files (Rummagene). Names were converted to human gene symbols, whatever the organism studied; row order is not kept.

Column: 13048_2024_Article_1395.nxml-Table_3-Gene; 13048_2024_Article_1395.nxml-Table_6-Hypermethylated_Genes; 13048_2024_Article_1395.nxml-Table_7-Gene_Name; 13048_2024_Article_1395.nxml-Table_9-Hypermethylated_Gene
Genes (6): BMP2 CRKL GIGYF2 PLXND1 POLR3B STK4
